Source: Rummagene, which extracts columns of genes from supplementary tables. Genes are given as human symbols even where the study used another organism, and not in the table's order.

Genes (840): IL17RE, C19orf33, ZNF334, TGM5, LRRC4B, MGST1, INS-IGF2, SPTLC3, BPIFB2, ETV4, NKD1, SLC6A2, C2orf72, AMN, DNAH10, SP100, ITGA10, APOA5, APOA2, SLC2A9, FGFR4, UNC13D, TRPV2, GSN, LGALS7B, CTSE, SEMA4G, MAMLD1, HAVCR1, HNF1A, RNASE4, IGFBPL1, H2BC12, OSMR, LIPC, TAGLN, TGFBR2, SLC7A9, DNAJC15, AFP, TFPI, SRY, ADGRB2, AKR1B10, SSUH2, TM4SF1, STAR, CREB3L1, NPC1L1, ACSL5, CEACAM1, CYP3A7, RAB42, CDH16, CFI, ADH6, PKP3, UBA7, HNF4A, RPS4Y1, EPHA1, DGKK, AIFM2, NHLRC1, S100A6, SEMA6B, SERPINF2, LCAT, CALB2, CTSC, FBXO2, STAP2, TDRP, CD248, TNS2, NLGN4Y, MCHR1, IL17RB, LOXL4, PTGR1, PARP14, RPP25, ASGR1, PLA2G2A, CX3CL1, SSC4D, KCTD14, PLAU, SUSD3, SSTR5, SYNGR1, COL6A2, NQO1, MBL2, EEIG1, ALDH4A1, EMILIN1, APOA1, PTPRZ1, ITGB7, HGFAC, SULT1A3, RGMA, TMEM37, AKR1C1, MMD, C2CD2, H3C3, ACY3, NPAS2, GALNT14, CRABP2, IFI35, GOLT1A, FBN2, BCAM, CLCN4, HPD, ITIH4, MT2A, SCN1A, ASGR2, HKDC1, USP9Y, ORM1, LGALS7, AGFG2, TNK1, EPAS1, JMJD8, EPS8L3, MPZ, SULT1A2, IFITM3, RINL, EIF1AY, CASP4, BCL2L1, SYNE4, UGT2B10, OPLAH, SMIM24, FNDC3B, UBD, PCDHB2, SNRPN, LYPD1, ANG, LRFN1, ANXA9, ALDH1A1, DDO, ABCC6, AREG, GPR119, TM4SF5, C4B, GP2, NAGPA, S100A16, HPN, GAL3ST2, TRIM50, IL7, SNTB1, FAM3B, SP5, ICAM1, HAPLN3, ZNF253, TNFRSF10A, FGG, ZNF878, VASN, TMEM106A, GGT5, HNMT, ABCA1, TBC1D3C, ANPEP, C1S, CTHRC1, OAS1, SELENOP, B3GAT1, RIMS4, SULT1A4, MISP, PIPOX, INSIG1, DUSP6, SLC6A11, BEST4, CEBPA, PTCHD4, NYNRIN, PAEP, MGAT3, IL1RN, MLKL, SAA4, SLC44A4, DIO1, KCTD12, SERPINA10, PRODH2, ALB, LTBR, TF, PLA2G12B, DDC, SFRP1, KANK4, CPB2, SLC26A1, ZNF625, ABCG5, EPDR1, ASB9, CYP4F2, SLC35A4, ASPSCR1, GPX7, MATN3, LCTL, KRT19, MOGAT2, SLC26A9, DUSP2, FBXO6, CYP24A1, CLDN4, C8B, DEFB1, LGALS2, GLTPD2, TNNI1, KCNV1, SOX9, NAV2, FAT1, CSF3R, KRT23, CPLX2, C20orf204, APOC3, HOXD10, MAB21L4, DGAT2, JAG1, HEPN1, DKK1, AKR1C2, NCF2, AOC3, FXYD2, WNK4, GPR35, C5, CKMT2, ELF3, CACNA2D4, PRAP1, PAMR1, ESPN, PHLDA1, BEND4, ABCA3, DLK1, SFN, ORM2, CRIPTO, CD81, CEMIP2, COL9A2, ABCG8, ATP1B2, ENPP3, ABCC2, BMP4, CHST13, LIME1, CRB3, ADAMTS4, CHAC1, APOA4, FST, DPYSL5, GSAP, PON3, TAGLN3, LRG1, CA8, TSPAN1, SOWAHC, ELF5, RASGRF2, AMBN, RORC, MALRD1, SLC16A3, ABCC3, SOCS1, NKX2-5, PIANP, EMC10, FTL, PPL, ZNF69, AR, RAB17, APOE, GJB1, UNCX, RXFP4, AKR1B15, SLX1B, H6PD, AMOT, FERMT1, TRIM15, SLC2A2, RGN, BATF, FOXA3, TMEM45B, BTBD16, EPS8L2, PTPRN2, RARRES2, PCDHGB4, RGS3, CRYAA, ZNF558, BICC1, CYP2W1, SLC38A11, JAG2, PYCARD, APOM, TMEM139, HGD, HCAR3, SNORC, GLYCTK, GSTT4, ARSL, ITIH3, SDC1, IGFBP1, HOXA13, SERPINA7, SERPINB1, IL11, TUBB3, CP, TLX2, BARX1, ADAMTS5, CDX2, LONRF2, GSTA2, PAX8, SLC7A10, TAPBP, TGM2, PSMD5, TRIM71, TAPBPL, C4BPA, ANGPTL8, APOL1, KYNU, ATP1A3, RHBG, SPON2, CAMK2N1, CCND1, C8A, SLC6A12, SERPINA3, PECAM1, MPZL2, KLB, CHADL, PLXNB3, ADGRL1, S100A1, DYNLT4, LAD1, C3, C6, NWD2, S100P, TINAGL1, MCTP2, ASB4, FTCD, IER3, MYL9, CST3, SHH, NR5A1, ABAT, SLC39A14, CLU, HP, SLA2, CFB, APOH, CHDH, KLHDC7A, SAA2-SAA4, ART4, C9orf152, MASP2, AGMAT, PKLR, MTTP, GIPC3, CA9, NR0B2, NPR2, F2, PARP10, SERPINC1, LCN2, KANK1, PNMA6A, SLCO2B1, TAFA5, CA5A, POU2AF1, TNNT1, SOAT2, A2M, SPRY4, GCNT2, CYGB, SULT1A1, CRLF1, SPHK1, IGF2, FGB, ZNF43, ARSI, FCGBP, SERPINA11, CTSA, COL1A1, CLDN19, SPOCK2, LPAR6, C2, PLIN2, CPED1, SCGN, MGMT, ADH4, LDLR, ID1, TAS1R1, OR2I1, RELN, ZNF462, EXOC3L4, CCN2, FABP1, GSTA1, JAML, GASK1B, NR1H4, RIN1, CCL16, PCDHGB1, NOVA2, VSNL1, CLDN1, SLC7A3, TGFBI, CIDEB, SUSD2, NXPH4, MBOAT4, TENM1, SLC39A5, KDM5D, NEDD4L, APOC2, FAM131B, TMEM132E, LAIR2, COL6A1, CREB3L3, F5, PSD4, MOGAT1, LEMD1, UNC5CL, SQOR, NEU4, CD68, HPR, COL4A2, PCYT2, PVALB, CCL20, OSGIN1, KRT8, PSMB8, SERPINE1, NEDD9, IDH1, NSD1, SLC2A1, PDZK1, SAT1, GDAP1L1, TMEM86B, CES1, GMPR, TESC, ACSS3, ARHGAP20, APOF, SERPINA5, MSLN, SLC5A9, RBP5, TRIP6, NFATC4, CCR6, VAMP5, POU2AF3, UPK3A, CYP4F11, CLDN11, FAM20A, VWCE, CTSZ, ACSM2B, POTEF, DDX3Y, FREM2, MBNL3, EFHD1, ENC1, CXCL8, TRAM2, SPP1, FZD10, IL1R1, SLC51B, SEMA3B, DPEP1, AIFM3, ANKRD1, CXCL5, ITIH2, MPV17L, TRIM74, GABRR3, MAGEB2, ARHGAP18, SPINT2, TUBB4A, GCKR, CSRP1, HOXD1, MAN1A1, SYT3, HYAL1, ANXA4, KRT15, PARP12, NFKBIA, COL5A3, THBS1, PLLP, HSD3B7, RIOX1, GSDMD, MVP, KIF26A, ANKS4B, MEST, PHF24, MT1E, FOXA2, SLC8A1, SLC38A5, SEMA7A, SHANK1, MRC2, MAOB, SLC2A3, ANO9, TNFAIP3, FAM111B, FSD1, TMBIM1, SH3TC1, LYPD2, TRIM10, VWA1, FCER1G, TCIM, IRS1, APOC1, AOX1, KRT80, TNFRSF21, SYT9, ARHGEF28, SLC6A14, SHISA2, CPN2, BOK, NPM2, TNS4, ST6GAL1, CYP1B1, HAMP, UGT2B7, CIDEC, FGF21, MYORG, DTX4, GLP2R, NOTUM, RAPGEF3, PHYHIPL, NT5E, SRARP, UGT2A3, EVA1A, S100A4, NEU1, SPATS2L, SMARCD3, ATP1B1, CPPED1, STMN2, NR1I2, CPN1, PTPRD, GFRA3, SLC39A4, TCEA3, AGT, NAT8, ADGRB1, NOTCH3, CRIP1, SLC35D2, CELF2, ASB2, HPX, RNF43, ACOX2, ANKRD65, VTN, FXYD5, BHMT2, PROC, ERRFI1, ADGRG6, ERBB3, GPHA2, TUBA8, SERPINA6, TNFRSF19, CLIC3, ETV5, TFR2, MYADML2, ADGRG1, F11, RBP4, EVPL, LYZ, CYP4F12, PCDHB16, SDC4, TMED6, ADCY3, MC1R, CEMIP, MUC15, ZIM2, AGXT, NOS3, MYOM3, PGC, SERPIND1, A1CF, SLC22A3, CD7, SULT2A1, TRIM58, TOX3, ZC3H12D, RHBDL2, PLEKHG6, KRT18, SHISA7, FGA, SLC22A31, GAS2, HOXC10, FREM1, AMT, GCNT3, IGDCC3, KCNJ12, GIPC2, SERPINA4, GFY, EPCAM, PAH, C1RL, MST1, CLDN2, SMLR1, ERLN, HEPACAM, SLC22A11, SLC17A2, FGL1, FOXQ1, CRMP1, PEG10, HLF, ARSB, NFE2, C4A, AZGP1, ERBB4, GPX2, MAT1A, APOB, HOXB9, SHISA4, PLXNB1, S100A3, AKR1C3, LDLRAD1, FXYD6-FXYD2, VIL1, TOR4A, CGB2, CYP27A1, ZNF626, AP1M2, INPP5D, IL32, ZBTB22, CD74, BHMT, FN1, DQX1, KIF1A, CDHR2, MT1G, AKR1D1, ANXA13, SGK2, TRNP1, SARDH, ARSD, TIMP3, BCL2A1, SLC17A9, SLC13A5, TDRD15, NEBL, AXIN2, PEG3, PLEKHA6, APBB1, PAQR9, ITIH1, MAL2, DGKG, AHSG, TTR, ODAM, KPNA7, MPP2, FAM111A, FN3K, MLH1, LTBP4, HFE, ZG16B, TNS3, APOL6, PPP1R3C, PCSK9, C1orf116, ZNF544, CD22, HSPA1A, TNFRSF14, DHRS2, F10, C4BPB, CEBPD, GPER1, TAT, EPM2AIP1, EPOP, MOGAT3, EEF1A2, LGR5, CAVIN2, TTYH1, KCNA2, ABCB6, ZNF556, ZFY, FUT6, SPATA21, F7, TMEM184A, UCHL1, GRB7, SERPINA1, SESN3, ZNF114, CLDN6, COL9A3, AMBP, KCNJ10, FLNC, LMX1B, FILIP1L, AGR2, ESYT3, UGDH
Column: pbio.3001522.s010.xlsx-Rab2A_overexpression_cell-2-edgeR_analysis_data
Caption: in S1 Supplemental Materials and Methods. The original RNA sequencing data are listed in **S1 RNA**  Original RNA sequencing data.(XLSX)  Click here for additional data file

Genes (841): GPR35, PSMD5, EMILIN1, PLEKHG6, JAG2, VWA1, IFITM3, GPHA2, CLDN11, NPAS2, RASGRF2, FERMT1, SLC2A2, CKMT2, CLU, MCTP2, ARHGEF28, ZNF69, PCDHB16, ABCA3, ASB4, APOA4, LDLRAD1, KCNV1, ZC3H12D, VIL1, AKR1C1, ANGPTL8, HAPLN3, ODAM, IL17RE, TNFRSF21, EIF1AY, MMD, LEMD1, TRIM58, AZGP1, F7, TCIM, SLA2, TOX3, PCDHB2, SLC22A31, SFN, APOE, PDZK1, C6, GAS2, AKR1B10, TAT, BHMT, PAQR9, TGM5, ITIH4, SERPIND1, LGALS7B, CHADL, LTBR, TMBIM1, PVALB, GRB7, PCSK9, PSMB8, CLIC3, AFP, BEST4, TNFRSF14, C2, NFKBIA, LAIR2, DDX3Y, GIPC2, RAPGEF3, DPEP1, SNTB1, GMPR, MPZ, CRABP2, CALB2, ABCC3, CRLF1, VTN, SLC26A1, CLDN19, THBS1, S100A3, KANK1, FOXA3, TRIM50, FBXO2, ZNF556, CLDN1, ADGRL1, MT1E, HNF4A, CREB3L1, OAS1, TMED6, ARSB, NYNRIN, FAM111A, SLC7A10, RAB42, EPM2AIP1, RGMA, ZNF544, ZNF878, LIPC, RORC, AKR1C2, CPPED1, HSD3B7, TNS4, ERLN, CPN2, HOXA13, APOA5, NLGN4Y, NSD1, TGM2, ABCC6, CAVIN2, MUC15, FREM1, SPRY4, NQO1, SOCS1, DNAJC15, DEFB1, RIN1, GPR119, LDLR, SLC26A9, ADH4, TMEM139, LRRC4B, SERPINA4, SSTR5, CYP3A7, PARP14, IL32, TRIM15, SPATS2L, ZNF462, UNC13D, RARRES2, MYORG, RHBG, FAM111B, HGD, ESPN, FBXO6, BCL2L1, SULT2A1, PAH, APOL6, SLC51B, NPR2, DTX4, AGFG2, RPP25, ST6GAL1, CXCL5, MAMLD1, LCAT, FTL, UBD, TMEM37, RELN, CD7, HAMP, CYP4F2, CREB3L3, WNK4, STAP2, ADGRG1, ERBB3, C5, FN3K, C19orf33, KLB, STAR, GSN, CDHR2, PLA2G12B, ACY3, FXYD5, CDH16, MST1, TDRP, SH3TC1, ANXA13, SNRPN, SNORC, KLHDC7A, GPER1, PAX8, HPX, ARSL, ASGR2, RIOX1, CIDEC, SLC6A2, APOL1, SHISA7, GASK1B, SERPINA1, SPOCK2, GCKR, SLCO2B1, TNNI1, ATP1B1, SLC16A3, CD74, CXCL8, LRFN1, HGFAC, GABRR3, CD248, ZBTB22, SULT1A3, C9orf152, SFRP1, ABCB6, BHMT2, ZNF253, CHDH, TTR, GGT5, NEDD4L, SLC6A14, HOXC10, SLC17A2, ADGRB2, NAGPA, C2orf72, ANKRD1, IL11, SOX9, SLC8A1, AIFM2, ITIH1, ZFY, KDM5D, CIDEB, APOB, TTYH1, ANKS4B, MGST1, AIFM3, TM4SF5, ZNF625, HOXD10, SSUH2, DIO1, IL1R1, GOLT1A, TBC1D3C, HLF, TDRD15, CCL20, TMEM45B, B3GAT1, EVA1A, ITGB7, HP, UGDH, ABAT, TNS2, ERBB4, IFI35, NT5E, ETV4, FXYD6-FXYD2, ASGR1, ADGRB1, INSIG1, PTPRN2, FSD1, TIMP3, SULT1A1, IL1RN, NOTUM, KCTD12, GSTA2, DUSP2, ASB2, AKR1C3, S100A6, TRIM71, EEIG1, CRYAA, COL6A1, SLC35A4, ELF3, PEG10, TMEM184A, CFI, TAFA5, HAVCR1, CCN2, ACSM2B, IGF2, ANPEP, EMC10, FUT6, PTGR1, TAGLN3, PECAM1, SOWAHC, S100A16, C1RL, SUSD3, AR, ABCG5, ATP1B2, SERPINE1, SAA4, PIPOX, LIME1, GFY, ZNF558, GP2, SYT3, KCNA2, CD22, SLC39A14, SLC7A3, PHF24, CEBPA, DPYSL5, MYL9, GLTPD2, PSD4, SERPINC1, OR2I1, CHAC1, PCDHGB4, INS-IGF2, EPDR1, MBNL3, TNK1, SUSD2, NAT8, NR5A1, SLX1B, COL5A3, GAL3ST2, APOH, PRODH2, PEG3, NEDD9, HPR, SYNE4, CLDN2, ZNF334, KCNJ12, CELF2, FGFR4, DDC, SHANK1, APOA2, CST3, AGR2, RNF43, SEMA7A, FLNC, AKR1B15, PPP1R3C, NOS3, GPX2, TNNT1, SDC4, KYNU, F11, CTSC, UGT2B7, SYT9, SYNGR1, NEBL, SESN3, LPAR6, IGFBP1, USP9Y, GSAP, MCHR1, A2M, MEST, BEND4, PTCHD4, C2CD2, TM4SF1, ARHGAP20, PARP12, TAS1R1, A1CF, ITIH3, SAA2-SAA4, SRARP, PPL, STMN2, AMBP, ID1, CEMIP, TRIM74, PKLR, RBP5, APOC1, SQOR, ATP1A3, KCNJ10, CRMP1, NR1H4, CTSA, KRT15, FAM3B, KRT8, SLC2A3, SPON2, CEACAM1, APOC3, CYGB, RAB17, SERPINB1, SCGN, ADGRG6, MPZL2, GIPC3, C1orf116, AKR1D1, HOXB9, FGG, MAGEB2, IL17RB, C1S, BTBD16, PROC, HSPA1A, FABP1, SOAT2, HPD, TUBB3, SLC2A9, CSRP1, TNFRSF19, IRS1, EPCAM, ACOX2, PARP10, KRT23, TRPV2, COL6A2, ART4, CYP4F11, EFHD1, EPOP, SLC39A4, CA5A, ALDH4A1, LGALS7, KCTD14, BATF, C4BPA, SPTLC3, SLC44A4, MAT1A, ZNF43, NEU1, SLC35D2, MOGAT2, CFB, CYP4F12, CYP27A1, SRY, LTBP4, IDH1, TRAM2, MAL2, MATN3, CEMIP2, UBA7, ADCY3, BMP4, SP5, EEF1A2, SLC5A9, FREM2, ASB9, FAT1, MAB21L4, RGS3, PKP3, SULT1A2, LONRF2, AMOT, MAOB, SLC6A11, SLC39A5, H6PD, F2, GSDMD, PLLP, NEU4, NKD1, ANKRD65, LGR5, RPS4Y1, SLC2A1, CGB2, CA9, ACSS3, SERPINA6, SP100, CTSZ, TAPBPL, SERPINA5, PLXNB1, UGT2B10, TNS3, CES1, ICAM1, SLC38A11, C8B, HCAR3, TAPBP, CYP24A1, SEMA6B, ZNF626, VASN, CCR6, LOXL4, DUSP6, FST, MBOAT4, NXPH4, ARHGAP18, TENM1, SERPINA10, TNFRSF10A, OSMR, FCER1G, FBN2, BICC1, AHSG, COL9A2, GSTA1, TUBA8, MOGAT3, GCNT2, ALB, AMT, CYP2W1, MALRD1, GCNT3, MBL2, CSF3R, CP, S100A4, TRNP1, NWD2, CYP1B1, CHST13, VWCE, COL4A2, KANK4, ARSI, PRAP1, MYOM3, PHYHIPL, ORM2, HPN, LAD1, LYPD2, MPV17L, ABCG8, H3C3, FN1, TOR4A, MOGAT1, LMX1B, ARSD, FTCD, AGT, CEBPD, SERPINA7, SLC17A9, CCND1, GLP2R, SHISA2, DQX1, FGF21, HEPACAM, FGB, NHLRC1, C4BPB, C3, HNF1A, CRB3, GLYCTK, FGA, CD81, OSGIN1, GJB1, TRIM10, TGFBI, ALDH1A1, COL1A1, DGKK, LCTL, LRG1, AGMAT, C4B, CPED1, SEMA4G, PAEP, ANO9, C8A, NPM2, TESC, BCL2A1, TFR2, IGFBPL1, GSTT4, NPC1L1, PTPRD, UPK3A, IGDCC3, CACNA2D4, RXFP4, COL9A3, MSLN, KIF26A, PTPRZ1, SERPINA3, POTEF, FAM131B, ZIM2, MT2A, SGK2, CLDN6, LCN2, CLCN4, PLAU, NOVA2, FXYD2, KRT18, APOC2, LYPD1, KIF1A, SEMA3B, ENC1, SHISA4, SPATA21, PAMR1, SPINT2, SERPINF2, F5, MC1R, LYZ, SPP1, ENPP3, PLA2G2A, HOXD1, SHH, FZD10, KRT80, HFE, PHLDA1, CASP4, EXOC3L4, CPB2, HNMT, ASPSCR1, TLX2, SLC6A12, AP1M2, MASP2, JMJD8, TMEM106A, SLC7A9, PCDHGB1, AOX1, C20orf204, ITIH2, PGC, EPS8L2, AGXT, CD68, CX3CL1, FOXA2, SCN1A, ABCA1, PIANP, ZNF114, BARX1, TAGLN, FILIP1L, DLK1, GALNT14, GDAP1L1, SULT1A4, SSC4D, JAG1, CTSE, PCYT2, EPS8L3, AXIN2, NOTCH3, ETV5, DNAH10, SMIM24, SAT1, INPP5D, OPLAH, S100A1, CCL16, SLC22A3, DKK1, UGT2A3, CA8, UNCX, CAMK2N1, AMBN, POU2AF3, JAML, AREG, EVPL, MGAT3, APOM, CPN1, RINL, CLDN4, C4A, NCF2, FCGBP, TRIP6, TGFBR2, TNFAIP3, MAN1A1, POU2AF1, BPIFB2, UCHL1, PON3, LGALS2, MISP, PNMA6A, TMEM86B, CDX2, PYCARD, RNASE4, ANXA4, EPAS1, DYNLT4, SLC38A5, HYAL1, SARDH, ACSL5, ZG16B, MGMT, TMEM132E, NR1I2, GPX7, SELENOP, IER3, ERRFI1, CRIP1, RIMS4, KPNA7, ABCC2, S100P, DGAT2, HEPN1, ANG, BCAM, TFPI, EPHA1, ESYT3, MTTP, SLC22A11, KRT19, FNDC3B, FAM20A, TSPAN1, NAV2, SMLR1, CRYZL2P-SEC16B, ORM1, NR0B2, FGL1, BOK, SERPINA11, MT1G, TUBB4A, SLC13A5, CPLX2, PLEKHA6, TCEA3, DDO, VAMP5, ADAMTS4, PLIN2, SPHK1, IL7, ADAMTS5, AMN, AOC3, DHRS2, TF, MVP, MPP2, F10, ITGA10, RHBDL2, VSNL1, APBB1, MYADML2, DGKG, APOA1, NFATC4, CRIPTO, ELF5, RGN, PLXNB3, APOF, UNC5CL, MLKL, NKX2-5, ADH6, FOXQ1, MLH1, RBP4, MRC2, H2BC12, HKDC1, GFRA3, ANXA9, CTHRC1, SMARCD3, TINAGL1, NFE2, SDC1
Column: pbio.3001522.s010.xlsx-Rab2A_overexpression_cell-2-Unnamed_1
Caption: in S1 Supplemental Materials and Methods. The original RNA sequencing data are listed in **S1 RNA**  Original RNA sequencing data.(XLSX)  Click here for additional data file

Paper: PMC8809606 (part 2 of 2)
